Paper: PMC12317086 (part 2 of 2)
Gene lists read by software from the paper's tables and supplementary files (Rummagene). Names were converted to human gene symbols, whatever the organism studied; row order is not kept.

Column: 41598_2025_11807_MOESM6_ESM.csv--Unnamed_0
Genes (1422): A2M, AAMDC, AARS1, AASDHPPT, ABCE1, ABHD14B, ABI1, ABRAXAS1, ABRAXAS2, ACAA2, ACADVL, ACAP2, ACAT1, ACBD3, ACIN1, ACLY, ACO1, ACO2, ACOT7, ACP6, ACSS3, ACTB, ACTBL2, ACTL6A, ACTR10, ACTR1A, ACTR2, ACTR3, ACY1, ACYP1, ADAM10, ADAM7, ADH5, ADIRF, ADISSP, ADO, ADRM1, ADSL, ADSS2, AFDN, AGAP2, AGFG1, AGL, AGO2, AGTRAP, AHCY, AHCYL1, AHNAK, AHNAK2, AHSG, AIF1, AIMP1, AIMP2, AK1, AK3, AKAP12, AKR1A1, AKR1B10, AKR1C1, AKT1S1, ALCAM, ALDH1B1, ALDH2, ALDH3A1, ALDH7A1, ALYREF, ANKFY1, ANLN, ANP32B, ANPEP, ANXA1, ANXA11, ANXA2, ANXA3, ANXA5, ANXA6, ANXA7, AP1B1, AP1G1, AP1S1, AP2A1, AP2A2, AP2M1, AP3D1, AP3M2, APBB1IP, API5, APIP, APMAP, APOB, APOBEC3G, APOL1, APRT, ARF3, ARFIP1, ARFIP2, ARG1, ARGLU1, ARHGAP1, ARHGAP12, ARHGDIB, ARHGEF1, ARK2N, ARMH3, ARPC1A, ARPC1B, ARPC2, ARPC3, ARPC4, ARPC5, ARRB1, ASAH1, ASAP2, ASDURF, ASL, ATG7, ATIC, ATP11B, ATP1A1, ATP1B1, ATP1B3, ATP2B1, ATP2B4, ATP5F1A, ATP5F1B, ATP5IF1, ATP6V1E1, ATP6V1F, ATP6V1G1, AZGP1, AZU1, B2M, BAG3, BAIAP2, BAIAP2L1, BANF1, BASP1, BCAR1, BCAT1, BCAT2, BCCIP, BCLAF1, BDH2, BIN1, BIN2, BLMH, BLOC1S3, BLVRB, BOLA2, BPI, BPIFC, BPNT1, BROX, BSG, BST1, BST2, BTF3, BTF3L4, BUB3, BZW1, BZW2, C11orf68, C12orf57, C19orf33, C19orf53, C1QBP, C2CD5, CA13, CA2, CACYBP, CALD1, CALM3, CAMP, CAND1, CAP1, CAPG, CAPN1, CAPN2, CAPNS1, CARS1, CARS2, CAT, CAV1, CAV2, CAVIN1, CBFB, CBR1, CBX1, CBX3, CBX5, CCAR2, CCDC102A, CCDC12, CCDC124, CCDC127, CCDC25, CCDC47, CCDC50, CCDC6, CCDC86, CCS, CCT2, CCT3, CCT5, CCT6A, CCT7, CCT8, CD151, CD44, CD46, CD47, CD58, CD59, CD81, CD82, CD9, CDA, CDC37, CDC42BPA, CDC5L, CDCP1, CDH3, CDK1, CDK6, CDV3, CEACAM6, CEACAM8, CEBPB, CELF2, CEP290, CEP295, CES1, CFDP1, CFL2, CHCHD4, CHI3L1, CHML, CHMP1A, CHMP2A, CHMP4B, CHMP5, CHMP6, CISD2, CKAP4, CKAP5, CLDN7, CLDND1, CLEC16A, CLIC1, CLIC4, CLIP2, CLPP, CLTA, CLTB, CMBL, CNBP, CNN3, CNOT12, CNOT3, CNP, CNPY2, CNPY3, COLGALT1, COPB1, COPE, COPS2, COPS3, COPS8, CORO1A, COTL1, COX4I1, COX5B, COX6B1, CPD, CPSF6, CPSF7, CREB1, CRIP1, CRISP3, CRK, CS, CSDE1, CSE1L, CSNK2A1, CSNK2B, CSRP1, CST3, CST4, CSTA, CSTF2T, CTBP2, CTBS, CTNNA1, CTSC, CTSD, CTSG, CTSS, CTSV, CTTN, CUL2, CUL3, CUL5, CUTA, CWF19L1, CXCL2, CXCL8, CYB5B, CYB5R3, CYFIP1, CYRIB, CZIB, DAP, DAZAP1, DCAF1, DCAF7, DCD, DCDC1, DCK, DCTD, DCTN2, DCTPP1, DDB1, DDT, DDX1, DDX17, DDX19B, DDX27, DDX46, DDX5, DECR1, DEFA1, DEK, DFFA, DGCR2, DHPS, DIABLO, DIDO1, DLAT, DLST, DNAH5, DNAJA1, DNAJC1, DNAJC2, DNAJC5, DNAJC7, DNAJC9, DNMT1, DNPH1, DOCK8, DOHH, DPH5, DPP3, DPP7, DPY30, DPYSL2, DR1, DRAP1, DSG2, DSP, DST, DTD1, DTYMK, DUT, DYNC1H1, DYNC1I2, DYNC1LI1, DYNLL2, DYNLRB1, DYNLT1, ECE1, ECH1, ECHS1, ECI1, EDF1, EEA1, EEF1A1, EEF1A2, EEF1B2, EEF1D, EEF1G, EEF2, EFHD2, EGFR, EHD2, EIF2A, EIF2S1, EIF2S2, EIF3A, EIF3C, EIF3D, EIF3E, EIF3F, EIF3I, EIF3K, EIF3L, EIF4A1, EIF4A3, EIF4B, EIF4E, EIF4EBP1, EIF4EBP2, EIF5, EIF5A, EIF5B, EIF6, ELANE, ELAVL1, ELOB, EMD, EML4, ENAH, ENAM, ENO1, ENO2, ENO3, ENSA, ENY2, EPB41L2, EPCAM, EPDR1, EPHA2, EPHX1, EPN1, EPRS1, EPX, ERO1A, ETF1, EXOSC4, EXOSC5, EZR, F11R, F3, FAM107B, FAM120A, FARSA, FBP1, FBP2, FBXO22, FCGR3A, FDPS, FERMT2, FERMT3, FGD3, FGR, FH, FHIT, FHL1, FIS1, FKBP10, FKBP1A, FKBP2, FKBP3, FKBP4, FKBP5, FLII, FLNB, FLNC, FNBP1L, FOSL2, FSCN1, FTH1, FUBP1, FUS, FXN, G3BP1, G6PD, GABARAPL1, GALK2, GAMT, GARS1, GBE1, GBP1, GCA, GCC2, GCLC, GCN1, GCSH, GFER, GFPT2, GFUS, GGA1, GGCT, GGH, GIMAP4, GINS4, GIPC1, GLO1, GLOD4, GLRX3, GLRX5, GLTP, GLUD1, GLYR1, GM2A, GMDS, GMFB, GMFG, GMNN, GNA11, GNAI2, GNAI3, GNAQ, GNB4, GNE, GNG12, GNPNAT1, GOLGA3, GON7, GOT1, GOT2, GPALPP1, GPHN, GPI, GPS1, GPX1, GRB2, GRHPR, GRN, GRPEL1, GSDMA, GSDME, GSN, GSPT1, GSR, GSS, GSTP1, GSTT2B, GSTZ1, GTF2A2, GTF2F1, GTF2F2, GYG1, GYS1, H1-2, H1-4, H1-5, H2AC1, H2AC25, H2BC1, H2BC18, H2BC21, H3-3A, H3C1, H3C15, H4C1, HACD3, HADH, HADHA, HAGH, HARS1, HAUS4, HCCS, HDDC3, HDGF, HDGFL2, HDGFL3, HDHD2, HDHD3, HDLBP, HEBP2, HEXA, HIBCH, HINT1, HINT2, HK1, HK3, HLA-A, HLA-C, HLA-DRB1, HLA-G, HMBS, HMGA1, HMGA2, HMGB1, HMGB3, HMGN1, HMGN2, HNMT, HNRNPD, HNRNPDL, HNRNPF, HNRNPH2, HNRNPH3, HNRNPM, HNRNPU, HNRNPUL2, HP, HPCAL1, HPRT1, HRAS, HSDL2, HSF2BP, HSP90AA1, HSP90AB1, HSP90B1, HSPA1B, HSPA4, HSPA4L, HSPA5, HSPA8, HSPA9, HSPB1, HSPD1, HSPE1, HSPH1, HTRA2, HYI, HYPK, IARS1, ICAM1, IDI1, IFI35, IFIT3, IGF2BP2, IGF2R, IGFBP4, IL18, ILF2, IMMT, IMPA2, IMPDH2, IPO7, IPO9, IQGAP3, IRF3, IRGQ, ISG20, ITGA2, ITGA3, ITGA6, ITGAV, ITGB1, ITGB2, ITGB3, ITGB4, ITPK1, JPT1, JPT2, KCNQ1, KCTD12, KDM5D, KHDRBS1, KHSRP, KIF11, KIF23, KPNA2, KPNA3, KRR1, KRT13, KRT18, KRT35, KRT7, KRT72, KRT8, KRT80, KRT81, KRT82, KTN1, KYNU, LAMC1, LAMP1, LANCL2, LARP1, LASP1, LCN2, LCP1, LDHA, LDHB, LDLR, LEMD2, LETM1, LGALS1, LGALS3BP, LIG1, LIMA1, LIMS1, LIN7C, LMAN1, LMNA, LMNB1, LNPEP, LPCAT2, LRP1B, LRPPRC, LRRC59, LRRFIP1, LRRFIP2, LRSAM1, LSM1, LSM12, LSM6, LSM7, LSP1, LSS, LTA4H, LTBR, LTF, LYZ, LZIC, LZTFL1, M6PR, MACF1, MACROH2A1, MAD2L1, MAGOH, MAN1A1, MAN2B1, MANF, MAP1B, MAP1LC3B, MAP4, MAPK14, MAPK4, MAPRE1, MAPRE2, MARCKS, MARCKSL1, MAT2A, MAVS, MCAM, MCM2, MCMBP, MCRIP1, MCTS1, MDH2, ME1, ME2, ME3, MEA1, MEAK7, MELTF, MESD, METAP1, METAP2, METTL26, MGAM, MIA3, MIEN1, MIF, MIX23, MKI67, MLEC, MMP15, MMP24OS, MMP8, MMP9, MNDA, MOB1B, MORF4L2, MOV10, MPG, MPO, MPST, MRC2, MRI1, MRTO4, MSRA, MT1X, MTDH, MTHFS, MVB12A, MVD, MYCBP, MYDGF, MYH10, MYH7, MYH9, MYL12B, MYL6, MYL9, MYO6, MYOF, NAA10, NAA20, NAA25, NACA, NADK, NAE1, NAGK, NAMPT, NAP1L1, NAPG, NAPRT, NARS1, NASP, NAXE, NCEH1, NCF2, NCOA5, NCSTN, NDRG1, NDRG3, NDUFAB1, NDUFB11, NDUFS6, NEDD8, NEK9, NENF, NES, NHERF1, NHERF2, NHP2, NIBAN1, NIBAN2, NIT1, NIT2, NME1, NME2, NME8, NMT1, NNMT, NOL3, NOMO2, NPC1, NPLOC4, NPM1, NQO1, NRDC, NT5C, NT5C2, NT5DC3, NT5E, NUCKS1, NUDC, NUDT1, NUDT2, NUDT3, NUDT5, NUP133, NUP153, NUP214, NUP43, NUP93, NUSAP1, NXF1, OAT, ODF2, OGA, OGFOD1, OGFR, OLA1, OLR1, OR1M1, ORM1, OSBP, OSGEP, OTUB1, OXSR1, P4HA1, P4HB, PA2G4, PABPC1, PADI2, PADI4, PAFAH1B2, PAG1, PAICS, PAIP1, PAK1IP1, PAK2, PALM2AKAP2, PAPSS1, PATJ, PATL1, PBDC1, PCBD1, PCBD2, PCBP1, PCBP2, PCDH17, PCLO, PCNA, PCNP, PCYT1A, PDAP1, PDCD5, PDE6D, PDHA1, PDIA6, PDLIM1, PDLIM5, PDS5A, PDS5B, PDXK, PDXP, PEA15, PEBP1, PEPD, PFAS, PFDN1, PFDN2, PFDN4, PFDN6, PFKL, PFN1, PGAM1, PGAM5, PGD, PGLYRP1, PGM2, PGRMC2, PHB1, PHF5A, PHPT1, PIN4, PITPNA, PITPNB, PKM, PLAA, PLAUR, PLBD1, PLBD2, PLCB3, PLEC, PLEK, PLIN3, PLK1, PLOD3, PLS1, PLS3, PLSCR3, PM20D2, PML, PMM2, PMPCA, PNN, PNP, PODXL, POLD2, POLE3, POLR1C, POLR2H, POP7, POR, PPA1, PPA2, PPAT, PPCDC, PPCS, PPIA, PPIB, PPID, PPIF, PPIL1, PPIL3, PPM1B, PPM1F, PPP1CC, PPP1R11, PPP1R12A, PPP1R14B, PPP1R18, PPP1R2, PPP2R1A, PPP2R2A, PPP4R2, PPP5C, PPP6C, PPT1, PQBP1, PRCC, PRCP, PRDX1, PRDX2, PRDX3, PRDX4, PRDX5, PRDX6, PREPL, PRKAR1A, PRKAR2A, PRKCSH, PRMT1, PRMT5, PRNP, PROCR, PRPF3, PRPF8, PRPS1, PRRC2C, PRSS57, PRTFDC1, PRTN3, PSIP1, PSMA3, PSMA4, PSMA5, PSMA6, PSMA7, PSMB10, PSMB2, PSMB4, PSMB6, PSMB7, PSMB8, PSMB9, PSMC6, PSMD6, PSMD7, PSMD9, PSME1, PSME2, PSMG1, PSMG2, PSPH, PTER, PTGES, PTGES3, PTK2, PTMA, PTMS, PTP4A2, PTPA, PTPN11, PTPRJ, PTTG1IP, PTX3, PUF60, PURA, PYCARD, PYGB, PYGL, QNG1, QSOX1, QTRT1, RAB11B, RAB14, RAB21, RAB2A, RAB4A, RAB5C, RAB6A, RAB8A, RABEPK, RAC2, RAD23A, RAD23B, RAD50, RALA, RALY, RANBP1, RANBP3, RANBP6, RANGAP1, RAP1GDS1, RAPH1, RARS1, RASA1, RBBP5, RBBP7, RBM12, RBM25, RBM4B, RBPJ, RBX1, RCN2, RCOR2, RDX, REEP5, RETN, REV3L, REXO2, RFC1, RGS10, RHEB, RHOB, RHOC, RHOG, RICTOR, RIDA, RIN2, RMDN1, RNASE2, RNASE3, RNASET2, RNH1, RNPEP, RNPS1, RO60, ROCK1, ROCK2, RPA2, RPA3, RPGRIP1, RPIA, RPL11, RPL13A, RPL18A, RPL23, RPL23A, RPL24, RPL26, RPL27A, RPL3, RPL30, RPL37, RPLP0, RPS20, RPS27, RPS27A, RPS27L, RPS6KA4, RPS8, RRM1, RSL1D1, RSPH4A, RSU1, RTN4, RWDD1, S100A10, S100A12, S100A13, S100A14, S100A16, S100A2, S100A3, S100A6, S100A8, S100A9, S100P, SAAL1, SAE1, SAFB, SAFB2, SARNP, SCAF11, SCAF4, SCAMP4, SCARB2, SCFD1, SCRN1, SDHA, SDHB, SEC22B, SEC23B, SEC24C, SEC24D, SEC61A1, SEH1L, SELENBP1, SEPHS1, SEPTIN11, SEPTIN5, SEPTIN6, SEPTIN8, SEPTIN9, SERBP1, SERPINA1, SERPINB1, SERPINB10, SERPINH1, SET, SETD3, SETD7, SF1, SF3A2, SF3B2, SF3B6, SFN, SFPQ, SGTA, SH3BGRL, SH3BGRL3, SH3GL1, SH3GLB2, SH3KBP1, SHC1, SHPK, SIRPB1, SKAP2, SKIC8, SLC16A3, SLC1A5, SLC25A5, SLC29A1, SLC2A1, SLC2A3, SLC30A1, SLC38A2, SLC3A2, SLC43A3, SLC44A1, SLC44A2, SLC52A2, SLC7A1, SLC7A11, SLTM, SMC1A, SMC2, SMC3, SNRNP200, SNRPC, SNRPD3, SNRPF, SNTB2, SNX5, SOD1, SOD2, SON, SP100, SPAG7, SPAG9, SPATA31H1, SPTY2D1, SQSTM1, SRA1, SRGAP2, SRM, SRRM2, SRSF3, SRSF4, SRSF6, SRSF7, SRSF9, SSB, SSBP1, ST13, STARD10, STIP1, STK10, STMN1, STOM, STRA6, STUB1, STX7, STXBP2, SUB1, SUGT1, SUMF2, SUMO2, SUMO3, SUMO4, SUPT20HL2, SWAP70, SYAP1, SYNCRIP, SYNGR2, SYNRG, SZRD1, TACC1, TACC2, TACC3, TAF15, TAF1C, TAGLN, TALDO1, TANGO2, TAOK3, TARS1, TBC1D17, TBC1D24, TBCA, TBCD, TBCE, TBL1XR1, TCEA1, TCEAL3, TCEAL4, TCP1, TECR, TEX14, TFAM, TFB1M, TFG, TFRC, THBS1, THOC7, THOP1, THRAP3, THUMPD1, TIMCC, TIMM10, TIMM13, TIMM44, TIMM9, TIMP2, TIPRL, TJP1, TK1, TKFC, TKT, TM9SF2, TMA7, TMBIM1, TMED2, TMED9, TMEM237, TMOD3, TMSB15B, TMSB4X, TNPO1, TNPO3, TOMM34, TOP2B, TP53, TP53BP1, TP53RK, TPD52, TPD52L1, TPD52L2, TPI1, TPM1, TPM3, TPM4, TPMT, TPRKB, TPT1, TRA2A, TRA2B, TRIR, TRMT1, TRMT5, TRMT6, TRMT61A, TSC22D4, TSPAN31, TSPEAR, TSPO, TSSC4, TST, TTC1, TUBA1C, TUBA4A, TUBA8, TUBB1, TUBB4A, TUBB4B, TUBB6, TUFM, TWF2, TXLNA, TXLNG, TXN, TXNDC12, TXNL1, TYMP, U2AF2, UAP1, UAP1L1, UBA1, UBA6, UBAP2L, UBE2A, UBE2E2, UBE2G1, UBE2I, UBE2K, UBE2N, UBE2O, UBE2V1, UBE2V2, UBE2Z, UBFD1, UBL4A, UBLCP1, UBQLN1, UBR4, UBXN4, UCHL1, UCHL3, UFD1, UFM1, UGDH, UNC13D, UPP1, UQCRH, UROD, USP14, USP39, USP5, USP7, USP9X, UTP15, VAC14, VAMP3, VAMP8, VAPA, VAPB, VASP, VAT1, VBP1, VCL, VCP, VIM, VPS26A, VPS29, VPS35, VPS37C, VPS4B, VTA1, WAS, WASF2, WASHC5, WDR1, WDR11, WDR12, WDR43, WDR44, WDR48, WDR77, WDR82, WDR89, WFS1, WIPI1, WNK3, XPOT, XRCC4, XRCC6, XRN2, YAP1, YARS1, YKT6, YLPM1, YTHDF2, YWHAE, YWHAZ, ZNF185, ZNF428, ZNF622, ZNF706, ZYX, ZZEF1

Column: 41598_2025_11807_MOESM7_ESM.csv--Unnamed_0
Genes (249): ABCC1, ACAT2, ACLY, ACP1, ACTG2, ACTN1, ACTR2, ADSS2, AHNAK, AIFM1, AK2, AKR1B10, AKR1C3, ALYREF, ANXA2, ANXA8, ANXA8L1, APEH, ARIH1, ARPP19, ATP12A, ATP1A1, ATP1B3, BAG3, BANF1, BIN1, BOLA2, BSG, BUB3, C1orf116, CAD, CALD1, CAP1, CAST, CAV1, CBX3, CCAR2, CCDC124, CCDC6, CD151, CD9, CDC37, CDV3, CENPA, CFDP1, CFL1, CGAS, CLIC1, CNN1, CNOT1, CNOT12, CNP, CNTNAP4, CPNE3, CPOX, CRABP2, CRIP1, CSTB, CTTN, CZIB, DAP, DBNL, DCTPP1, DDB1, DDB2, DDX42, DIABLO, DLST, DPYSL2, EDF1, EEF1A2, EEF2, EFHD2, EHD1, EIF3A, EIF3C, EIF3J, EIF4B, EIF4H, ENO2, EPCAM, EWSR1, EZR, F3, FAM50A, FKBP3, FKBP4, FUBP1, FUS, G6PD, GCLC, GLO1, GLRX3, GMPS, GNB1, GPS1, GYG1, H2AC20, H2AC21, H2AC25, H2AX, H2AZ2, H2BC12, H2BC13, H2BC21, H3-3A, H3C1, H4C1, HACD3, HDGF, HGS, HMGB1, HNRNPA2B1, HNRNPAB, HNRNPH3, HNRNPK, HNRNPM, HNRNPUL1, HSPA1L, HSPA5, HSPA9, HUWE1, IMPDH2, INTS13, IPO9, ITGA2, ITGA6, ITGB4, JPT1, JPT2, KHSRP, KPNB1, LASP1, LIN7C, LRRC59, LRRFIP1, LSM7, MACROH2A1, MAP4, MAPRE1, MSN, MVD, MYL12B, MYOF, NAA15, NANS, NAP1L1, NARS1, NEK2, NHERF1, NMNAT1, NMT1, NOP10, NPLOC4, NPM1, NSFL1C, NUCKS1, NUCLEOLIN, NUDC, NUP214, OLA1, OSBP, OTUB1, PAFAH1B3, PAK2, PALM2AKAP2, PARK7, PARP1, PCYT2, PDAP1, PDLIM1, PGAM1, PGM1, PHPT1, PIN1, PLAA, PLCB3, POR, PPCS, PPL, PPME1, PPP1R14B, PPP1R2B, PPWD1, PRDX1, PRDX2, PRDX6, PSMA6, PSMC4, PSMC5, PTGES3, PTGR1, PTK2, PTMS, RALB, RANBP1, RBMX, RDX, RHOA, RNF2, RPL10A, RPL14, RPL36AL, RPL4, RPN1, RPS10, RPS15A, SEPTIN9, SERBP1, SF3A1, SF3B2, SFN, SFPQ, SH3BGRL3, SLC2A1, SLC3A2, SLC7A1, SND1, SNX5, SRSF10, STMN1, STRAP, SUB1, SUMO1, SUPT16H, SYAP1, SYT16, TACSTD2, TBCA, TCAF1, THRAP3, TJP1, TOP2B, TPD52L2, TPP2, TXN, UBA1, UBE2H, UBE2N, UCHL1, UCHL3, VAMP3, VASP, VPS29, YBX3, YWHAB, YWHAQ, ZNF207, ZYX

Column: 41598_2025_11807_MOESM8_ESM.csv--Unnamed_0
Genes (167): ACIN1, ACTB, ACTN4, AGO2, AHNAK, AIF1, AIMP1, AKAP12, AKR1A1, ALDH7A1, ANXA2, ANXA3, ANXA5, ANXA6, AP1M1, APEX1, ARHGDIB, ARPC1B, ARPC2, ATP11B, ATP6V1B2, AZU1, CALM3, CANX, CAPN1, CAPN2, CAT, CAVIN1, CCDC86, CDA, CIRBP, CORO1A, CST3, CTSG, DBNL, DCTN2, DCTPP1, DDB1, DIDO1, DPYSL2, DYNC1LI1, EDF1, EEF1A1, EEF1D, EEF2, EIF3A, EIF4EBP1, ENO1, ENO2, EPHX1, FAM120A, FDPS, FERMT3, FLNA, FLNB, FLNC, FTL, G6PD, GANAB, GAPDH, GCA, GSR, GYS1, H1-4, H2AC25, H4C1, HDGF, HINT1, HMGB2, HNRNPA1, HNRNPAB, HNRNPD, HNRNPK, HNRNPU, HSP90AA1, HSPA5, HSPA8, HSPH1, IQGAP1, KDM5D, KRT10, KRT7, LCP1, LIPE, LRRC47, LTF, MAP1B, MMP9, MPG, MPO, MSN, MSRA, MYH10, MYH9, MYL9, NDRG1, NIT2, NUCKS1, NUDT3, OLA1, PGM2, PKM, PLAUR, PLCG1, PLEC, PLRG1, PNP, PPP1R14B, PRDX5, PRKCSH, PSMA1, PSMA2, PSMA5, PSMB2, PSMB8, PSME2, PSPC1, QTRT2, RBMX, RNH1, RPL23A, RPL27, RPLP2, RPP30, RPS14, RPS15A, RPS27A, RPS3, RPSA, S100A8, SDHA, SF3A1, SFPQ, SH3BGRL3, SOD1, SORD, SPTBN1, SRSF1, SRSF3, STMN1, STRA6, TAGLN2, TGM2, TJP1, TLN1, TMPO, TOP1, TP53RK, TPD52L2, TPI1, TRIP10, TSPEAR, TUBB1, UBE2K, UBE2V1, UGDH, VAC14, VARS1, VCL, VCP, VIM, WDR44, YBX1, YWHAE, YWHAQ, ZNF185, ZYX
